Paper: PMC8580615
Source: Rummagene, which extracts columns of genes from supplementary tables. Genes are given as human symbols even where the study used another organism, and not in the table's order.

Column: bloodcandisc-2-586-s001.xlsx-Supplementary_Table_3-Unnamed_20
Caption: Supplementary Data
Genes (55): ABCC6, AFDN, ANKS3, BCL11B, CCDC28A, CDK6, CREBBP, DEK, EIF3A, ERG, ETV6, FLT3, FUS, GADL1, GATA1, GATA2, GEMIN7, GK, HOXA13, KAT6A, KDM5A, KMT2A, MACIR, MARF1, MECOM, MLLT1, MLLT10, MLLT11, MLLT3, MYB, NOTCH1, NOTCH2, NPM1, NSD1, NUP214, NUP98, PAN3, PDZRN4, PHF20, PIWIL1, PRUNE2, RUNX1, RUNX2, SFPQ, SIAE, SMARCA2, ST3GAL4, SUGP1, SUSD4, TBC1D2B, TMPRSS3, USP2, USP42, WT1, ZEB2

Column: bloodcandisc-2-586-s001.xlsx-Supplementary_Table_3-Unnamed_21
Caption: Supplementary Data
Genes (55): AFDN, AGBL1, ANKS3, ASAP1, BCL11B, CBFB, CCDC28A, CDK6, CREBBP, DOCK5, EIF3A, ELL, ERG, ETV6, EWSR1, FER, FLT3, FUS, GADL1, GATA2, GEMIN7, GK, HBS1L, HOXA13, KAT6A, KDM5A, KMT2A, MACIR, MAP2K3, MCC, MECOM, MLLT1, MLLT10, MLLT11, MLLT3, NPM1, NSD1, NUP214, NUP98, PAN3, PDZRN4, PHF20, RABGEF1, RUNX1, SFPQ, SMARCA2, ST3GAL4, SUGP1, TBC1D2B, TMPRSS3, USP2, USP42, ZDHHC17, ZEB2, ZFP36L2

Column: bloodcandisc-2-586-s001.xlsx-Supplementary_Table_4-Unnamed_1
Caption: Supplementary Data
Genes (99): ACTB, ANKS3, ARID3A, ARRDC1, BSG, CBFA2T3, CBFB, CDK6, CEBPA, CHCHD1, CNST, CREBBP, CSTA, DACH1, DDX5, DEK, EDF1, EGFL7, EIF3A, ELL, ERG, ETV6, EWSR1, FEV, FKBP4, FLT3, FOSB, FOSL1, FUS, FXR1, GATA2, GRAMD4, HBS1L, HOMER3, HSPA8, IL1B, IL2RG, IQGAP1, ITM2C, KAT6A, KDM5A, KDM7A, KIFAP3, KLF10, KMT2A, LRCH4, LRRC4C, MED12, MLLT10, MNX1, MTHFD2, MYB, N4BP2L1, NCOR1, NOC4L, NOL12, NPM1, NSD1, NUP214, NUP98, PARG, PDHA1, PFKFB3, PIM1, PRDM16, RABGEF1, RASSF1, RCOR1, RUNX1, SAMSN1, SBF1, SFPQ, SFSWAP, SH2D7, SKI, SLC12A9, SMAGP, SMARCA2, SPAST, SRCAP, SS18L1, SULT1E1, TFG, THAP4, TNIP1, TPM1, TPM2, TRIP12, TTYH3, TUBA1B, USP12, VCL, YTHDF2, YWHAZ, ZDHHC17, ZEB2, ZFP36, ZNF384, ZNF778

Column: bloodcandisc-2-586-s001.xlsx-Supplementary_Table_4-Unnamed_6
Caption: Supplementary Data
Genes (112): ACAP3, ACTB, ADGRG7, ADRM1, AFDN, AKAP13, AKAP17A, ANKRD28, ANKRD9, ANKS3, ASXL1, ATG4B, BCL11B, BMS1, BRD1, CCDC28A, CCNG2, CEBPA, CREBBP, CSN1S1, DDX5, DEK, DNAJC1, EHMT1, EIF1B, EIF3A, EIF4ENIF1, EPC1, EPS15, ERG, ETV6, EWSR1, FBRSL1, FEV, FLI1, FLT3, FUS, GATA1, GATA2, GLIS2, HAUS1, HBS1L, HMGB1, HNRNPU, HOXA13, HOXA9, IFNGR2, INO80D, ITSN2, KAT6A, KDM5A, KLF6, KMT2A, KMT5A, LFNG, LRP6, MAP3K13, MBNL1, MECOM, MKRN1, MLLT1, MLLT10, MLLT3, MYB, MYH11, MYO18B, NCOR1, NIP7, NSD1, NUP214, NUP98, PATJ, PDGFRB, PDHA2, PHB1, PNRC1, PPAT, PRSS36, PTMA, RUNX1, SBNO1, SBNO2, SCARF1, SCO2, SEMA4C, SEPTIN6, SF1, SH2D7, SKI, SLC16A14, SLC35E2B, SMARCA2, SMYD3, SRCAP, SRP68, SUGP2, SUMO3, TCF3, TECPR2, TMC6, TPM4, TUBA3D, USP2, USP42, XPOT, ZBTB7A, ZFP36L2, ZFPM1, ZMYM2, ZNF121, ZNF384, ZNF706

Column: bloodcandisc-2-586-s001.xlsx-Supplementary_Table_5-Unnamed_2
Caption: Supplementary Data
Genes (42): ACAP3, ADCY9, AFDN, BCL11B, BMPR1B, CACNA2D1, CDH9, CLEC2A, CSPG4, EMX2, EPB41L2, FOXC1, GCH1, LHX9, MECOM, MKX, MNX1, NDFIP2, NFIA, PCDH7, POU1F1, PRKAB2, PRR15, PRR16, PRSS1, RHEX, RORB, SDC2, SERPINB10, SLITRK5, SMYD3, SPAG6, SYCP2L, SYDE2, THSD7A, TNNT1, TOP1MT, TP53I3, TTLL7, UNC5C, VAT1L, VGLL3

Column: bloodcandisc-2-586-s001.xlsx-Supplementary_Table_8-Unnamed_2
Caption: Supplementary Data
Genes (1714): A1CF, A4GALT, ABCA1, ABCA12, ABCA4, ABCB11, ABCC10, ABCC2, ABCC6, ABCC8, ABCD1, ABCF1, ABHD4, ABO, ACER1, ACER2, ACOT13, ACOX2, ACP3, ACSM3, ACVRL1, ADA2, ADAMTS13, ADAMTS20, ADAMTS5, ADAMTS9, ADARB1, ADCY10, ADCY8, ADGRD2, ADGRL3, ADGRL4, ADIPOR1, ADRA1A, ADRM1, AFF1, AFF2, AGAP3, AGAP5, AGBL4, AGPAT3, AHRR, AICDA, AK7, AKAP4, AKNAD1, ALOX12B, ALPG, AMER3, AMFR, AMN, ANGPTL2, ANK2, ANKEF1, ANKHD1, ANKLE1, ANKRD12, ANKRD16, ANKRD17, ANKRD30A, ANKRD30B, ANKRD44, ANKRD45, ANO1, ANO2, ANO7, ANP32B, AOAH, AP1G2, AP1M1, AP5Z1, APCDD1, APOOL, AQP9, ARF1, ARF6, ARFGEF1, ARHGAP17, ARHGAP23, ARHGAP27, ARHGAP28, ARHGAP31, ARHGAP4, ARHGAP42, ARHGAP45, ARHGEF1, ARHGEF11, ARHGEF18, ARHGEF19, ARHGEF26, ARHGEF37, ARHGEF7, ARID1A, ARID2, ARL10, ARL15, ARL4C, ARMC9, ARNT2, ARPP21, ARRDC5, ARSF, ARVCF, ASB5, ASCC3, ASH1L, ASIC1, ASNS, ASXL1, ASXL2, ASXL3, ATAD3B, ATG10, ATP10A, ATP10B, ATP13A2, ATP13A4, ATP2C2, ATP4A, ATP5MC3, ATP7B, ATRX, AURKA, B4GALNT2, B4GALNT4, B4GALT6, BAGE4, BAHCC1, BAIAP2, BASP1, BCAS3, BCDIN3D, BCL11B, BCL9, BCLAF1, BCOR, BHLHE41, BHMT, BICD2, BICRA, BICRAL, BIRC6, BLID, BLTP3A, BPIFB2, BPIFB3, BRAF, BRAP, BRCA2, BRD1, BRD2, BSG, BST2, BTBD3, BTBD7, BTG4, C10orf90, C14orf93, C16orf82, C19orf38, C19orf47, C1QTNF4, C1orf115, C1orf174, C1orf21, C1orf87, C20orf173, C21orf91, C2CD2, C2CD4A, C2orf72, C3orf70, C4orf17, C8orf33, CA1, CACNA1B, CACNA1D, CACNA1E, CACNA1G, CACNA1H, CACNA1I, CACNA2D1, CACNG2, CADPS, CALCOCO2, CALM3, CALML3, CAMKK2, CAMSAP2, CAMTA1, CAPN13, CAPN14, CARD10, CARD8, CASK, CASP2, CASZ1, CAT, CATSPERQ, CBFB, CBL, CBR1, CCAR2, CCDC172, CCDC178, CCDC18, CCDC183, CCDC40, CCDC59, CCDC6, CCDC69, CCDC80, CCDC85C, CCHCR1, CCKBR, CCL4, CCM2L, CCND2, CCNJ, CCSER1, CCT6B, CD1E, CD200R1L, CD5, CD68, CD8A, CDC25A, CDC25C, CDC27, CDC42BPB, CDC42EP1, CDC50A, CDH18, CDH2, CDH23, CDH7, CDHR1, CDK10, CDK12, CDK16, CDK6, CDKN1A, CDKN1B, CDKN2A, CDKN2B, CDON, CDPF1, CEBPA, CEL, CELA2A, CELF1, CELF2, CEP76, CEP85, CEPT1, CERK, CERS4, CES2, CETN2, CFAP100, CFAP263, CFAP300, CFAP52, CFAP74, CFAP95, CFB, CFL2, CFTR, CHAMP1, CHD4, CHD7, CHD8, CHFR, CHLSN, CHRM3, CHRNA1, CHRNA4, CHST1, CHST10, CHST7, CIB2, CIBAR2, CILK1, CIMAP3, CIP2A, CIZ1, CLDN22, CLDND2, CLEC11A, CLEC4F, CLEC4M, CLEC7A, CLINT1, CLK2, CLK3, CLMN, CLN3, CLN8, CLNK, CLSTN1, CLTC, CMTR1, CNGA3, CNGB1, CNR1, CNTN6, CNTNAP4, CNTNAP5, COL16A1, COL1A1, COL27A1, COL5A2, COL6A3, COLGALT2, COPS3, CPAMD8, CPM, CPNE2, CPNE3, CPSF1, CPT2, CRAMP1, CREB3L3, CREB5, CREM, CRHR1, CROCC, CRTC1, CRX, CRYGA, CRYZL1, CSF3, CSF3R, CSMD1, CSMD2, CSPG4, CSTA, CT83, CTBP1, CTCF, CTDSPL2, CTF1, CTNNA3, CTNNBL1, CTNND2, CTSD, CTU1, CUX1, CUZD1, CYB561, CYB561D1, CYBRD1, CYLC2, CYP1B1, CYP2A13, CYP2A7, CYP2U1, CYP46A1, DACT2, DAGLA, DAOA, DCAF11, DCBLD2, DCC, DCDC2, DCN, DCP1B, DCP2, DDHD1, DDX17, DDX3X, DDX41, DEFB132, DENND4A, DENND6B, DERL3, DES, DFFA, DGKD, DGKZ, DIABLO, DIPK1C, DLGAP2, DLK2, DLX5, DLX6, DMAC2, DMAC2L, DMD, DNAH12, DNAH14, DNAH2, DNAH3, DNAH5, DNAH9, DNAI3, DNAJC18, DNAJC2, DNAJC27, DNAJC4, DNAJC7, DNHD1, DNM2, DNMT3A, DOCK1, DOCK8, DOCK9, DOK5, DPF2, DPP10, DPPA5, DPYSL2, DRAM2, DRC11, DRC8, DSC1, DSG3, DSG4, DSPP, DTNBP1, DTX1, DTYMK, DUOX1, DUSP4, DUSP8, DYNLL2, DYRK1A, EBPL, ECE1, ECM2, EDC4, EED, EEIG2, EGFR, EHD4, EIF2AK2, EIF4EBP2, ELAPOR2, ELAVL3, ELF4, ELL2, ELMOD1, EMB, EMILIN1, ENC1, ENGASE, ENHO, ENTHD1, EP300, EPB41L3, EPB41L4B, EPCAM, EPHB3, EPPK1, EPS15L1, EQTN, ERBB2, ERBB4, ERCC1, ERN2, ESRP2, ESRRB, ESX1, ESYT2, ETNK1, ETV2, ETV6, EVA1C, EVC, EYS, EZH1, EZH2, F3, FAABTP, FABP3, FAF2, FAH, FAM107B, FAM117B, FAM120A, FAM131A, FAM171A1, FAM20A, FAM3A, FAM78B, FAM90A1, FASN, FAT1, FAT2, FAT3, FAT4, FAXC, FBLN1, FBN2, FBP1, FBRS, FBXL17, FBXL7, FBXO21, FBXO22, FBXO36, FBXO9, FBXW9, FER1L5, FGF8, FGFR2, FHIT, FHL2, FHL5, FLACC1, FLG, FLNC, FLRT1, FLT1, FLT3, FMN2, FNBP1, FNBP4, FNDC1, FNDC3B, FNIP1, FOLR1, FOXA1, FOXA2, FOXK1, FOXN4, FREM1, FREM2, FRMD4A, FRMD4B, FRMPD4, FSCB, FSD1L, FST, FSTL4, FSTL5, FUT4, FUT9, FXN, FZD8, FZD9, FZR1, GAB3, GABBR1, GABRA3, GABRB1, GABRB3, GABRG2, GADD45G, GALNT17, GAPT, GARRE1, GATA2, GBA2, GCA, GCNA, GCNT4, GCNT7, GDA, GDAP2, GDF9, GDI1, GET4, GFOD1, GFRA4, GGA3, GGTLC1, GIMAP6, GJA8, GK5, GLI1, GLI3, GLRA1, GLRB, GLYATL3, GNA11, GNA12, GNB1, GNG13, GNG2, GNG4, GNL3L, GOLGA7B, GOLPH3, GOLPH3L, GPC1, GPC3, GPD1, GPR12, GPR179, GPR61, GPR62, GPR83, GPRC6A, GPRIN2, GPT, GREB1, GREB1L, GRIA1, GRIA3, GRID1, GRIK3, GRIK5, GRIN2B, GRIN2D, GRIP2, GRIPAP1, GRM6, GSG1L, GSN, GSTZ1, GTF2F2, GTF2IRD1, GTF3C1, GTPBP4, GUCY1A2, GUCY2D, GULP1, GYPA, H2AC20, H2BC5, H2BC9, H4C7, H6PD, HAPSTR1, HAVCR2, HCFC1, HCFC2, HCRTR2, HDAC3, HEATR4, HELZ, HELZ2, HERC2, HEY2, HGF, HIVEP1, HK3, HKDC1, HLA-DOA, HLA-DQB2, HMCN1, HNMT, HNRNPA2B1, HNRNPCL1, HNRNPF, HNRNPK, HNRNPU, HOXA11, HOXB2, HOXB7, HOXC8, HPCAL4, HRH2, HRH3, HS3ST1, HS3ST5, HS6ST3, HSD17B8, HSF2, HSPA1B, HSPA8, HTR1F, HTR3A, HTR3D, HTR5A, HTRA1, IARS1, ICAM1, ICOSLG, IDH1, IDH2, IFNW1, IFT172, IFT57, IGF1, IGFBPL1, IGSF3, IGSF9B, IKZF1, IL12B, IL12RB2, IL17A, IL1RAPL2, IL20RB, IL31RA, IL36B, IMPDH1, ING5, INHBC, INPPL1, INSIG2, INSR, INTS1, INTS10, IPO11, IPO5, IQCJ-SCHIP1, IRF9, IRGC, ISG20, ITGAE, ITGB8, ITSN2, IVL, IYD, JAK1, JAK3, JAKMIP1, KALRN, KANK2, KANSL1, KAT2B, KAT6B, KATNIP, KAZALD1, KBTBD6, KCNA4, KCNE4, KCNG1, KCNJ2, KCNJ3, KCNJ4, KCNK10, KCNK3, KCNMB3, KCNT1, KCNV1, KCTD1, KCTD11, KCTD12, KCTD15, KCTD19, KCTD20, KDM2B, KDM3A, KDM3B, KDM5A, KDM6A, KIAA1191, KIAA1549L, KIAA1671, KIF1A, KIF21B, KIF22, KIF25, KIF2A, KIF3A, KIF4A, KIF5A, KIF9, KISS1R, KIT, KLC1, KLC2, KLC3, KLF10, KLHDC7A, KLHL1, KLHL34, KLHL42, KMT2C, KPNA6, KPRP, KRABD4, KRAS, KRI1, KRT28, KRTAP10-12, KRTAP2-4, KRTAP5-10, KSR1, KSR2, L1CAM, L2HGDH, L3MBTL4, LAG3, LAMA4, LAMC1, LARP1, LAT2, LCAT, LCE4A, LCN15, LDB1, LDLRAD2, LGALS14, LGALS8, LGI1, LGI3, LGR4, LHPP, LHX8, LIMCH1, LIMK2, LINGO2, LIPG, LIPI, LIPK, LIPM, LIX1, LLPH, LMBRD2, LMLN, LMO4, LMO7, LMTK2, LMTK3, LOXL2, LPL, LPP, LRAT, LRCH2, LRCH4, LRG1, LRMDA, LRP10, LRP1B, LRRC10B, LRRC45, LRRC4B, LRRC4C, LRRC55, LRRC8A, LRRN1, LRTOMT, LSR, LTAP1, LTBP3, LUZP2, LVRN, LYPLAL1, LZTR1, MACF1, MAEA, MAGEC1, MAGEL2, MAGI2, MAML3, MAN1C1, MAP2K3, MAP2K7, MAP4, MAP7D1, MAPK11, MAPK3, MAPK8IP2, MARK2, MARK3, MATN3, MBD5, MBP, MCC, MCFD2, MCRS1, MCTP1, MDGA2, MEAK7, MED11, MED12, MED12L, MED13, MED15, MED7, METTL17, METTL27, MGAM, MGARP, MGAT1, MGAT4A, MGAT5B, MGRN1, MICAL2, MICALL2, MIGA1, MIMS1, MINDY3, MIPEP, MKI67, MKRN1, MLXIP, MLXIPL, MMGT1, MMP10, MMP16, MMP8, MN1, MOBP, MOCS3, MOV10, MOV10L1, MPDZ, MPL, MPP7, MRGPRD, MRGPRX1, MROH2B, MRPL10, MRPL12, MRPL23, MRPL43, MRPL57, MRPS23, MSI2, MST1R, MTOR, MTRF1L, MTSS1, MTX3, MUC16, MUC17, MUC4, MUC5B, MUC7, MUTYH, MVB12B, MYBBP1A, MYC, MYCBP, MYEOV, MYG1, MYH13, MYO15A, MYO18B, MYO3A, MYO5B, MYO6, MYO9B, MYOM2, MYT1, MYT1L, NAA35, NACC1, NALCN, NANP, NAP1L3, NAT8, NAV2, NAV3, NBPF9, NCCRP1, NCKAP1, NCOA3, NCR2, NDST4, NDUFB6, NDUFS7, NECAB1, NECAB2, NECTIN2, NEDD4L, NELL1, NES, NET1, NETO1, NEXMIF, NF1, NFASC, NFATC2, NFYC, NGRN, NHS, NIPA1, NIPSNAP3A, NLRP10, NLRP5, NMT1, NMU, NOC3L, NOS1, NOTCH1, NOTCH2, NOX4, NPAP1, NPM1, NPR1, NPY1R, NR2F2, NR3C1, NRAS, NREP, NRK, NRP1, NSD1, NSL1, NSMF, NT5M, NTF3, NTM, NTRK2, NTRK3, NUAK1, NUCB1, NUDT10, NUFIP1, NUP214, NUP98, NUTM1, NXF1, NXPH3, NYNRIN, OAS3, OBSCN, ODAD1, OGT, OPCML, OPTN, OR10AG1, OR13C4, OR1L8, OR1S2, OR2G2, OR2J3, OR2M5, OR4C12, OR4X2, OR51D1, OR51E2, OR52H1, OR52I1, OR7D2, OR8D4, OR8H2, OR8I2, OR9Q1, OR9Q2, ORAI2, ORC5, OSBPL3, OSBPL7, OSGEPL1, OTOP3, OTOR, OTX2, OVOL1, OXNAD1, P2RX3, P3H3, P4HA1, PABPC1, PABPC1L2B, PABPN1, PACS1, PAFAH1B2, PAK4, PALM2AKAP2, PAPOLG, PAPPA, PAPSS1, PARP12, PARP9, PASK, PAX3, PAX7, PBX3, PCDH10, PCDH12, PCDHA1, PCDHA2, PCDHA3, PCDHA8, PCDHB4, PCDHB8, PCDHGA8, PCDHGB2, PCGF3, PCNT, PCSK2, PCYOX1, PDE10A, PDE3A, PDE6B, PDE8A, PDGFA, PDK2, PDK3, PDLIM3, PDLIM4, PDLIM5, PDP2, PDPN, PDS5A, PDSS2, PDZD8, PDZRN3, PEF1, PEG10, PEG3, PELP1, PEX19, PFKL, PFKM, PFN3, PGAP1, PGGHG, PGM1, PGM5, PGR, PHACTR4, PHF13, PHF20, PHF6, PHF8, PHLPP1, PI15, PI4KA, PIANP, PIBF1, PID1, PIGQ, PIGR, PIK3C2B, PIK3R1, PINK1, PIP5K1A, PIWIL1, PJA1, PKD1, PKD1L1, PKHD1, PKHD1L1, PKNOX1, PLA2G2D, PLAG1, PLBD2, PLCH2, PLCXD2, PLCXD3, PLEC, PLEK, PLEK2, PLEKHG1, PLEKHN1, PLEKHS1, PLK4, PLPPR4, PLXNA3, PLXNA4, PNMA1, PNN, PNPO, PODXL2, POLQ, POLR2L, POSTN, PPAN, PPARD, PPARGC1A, PPARGC1B, PPDPFL, PPFIA2, PPFIBP1, PPIC, PPM1A, PPP1R12C, PPP1R26, PPP1R3A, PPP1R9A, PPP2CB, PPP2R1B, PPP6R2, PRB2, PRDM1, PRDM15, PRDM9, PREX1, PRG4, PRICKLE2, PRIM2, PRKD3, PRMT6, PRMT8, PROKR2, PROM2, PRPF18, PRPF8, PRR14, PRR15, PRR23A, PRR5L, PRRC2B, PRRC2C, PRRG4, PRSS1, PSIP1, PSMA8, PSMD2, PTAR1, PTBP1, PTCD3, PTCH1, PTCH2, PTCHD1, PTOV1, PTPN11, PTPN13, PTPRE, PTPRG, PTPRK, PTPRN2, PTPRU, PUF60, PUM2, PYCR1, PYGB, QSER1, RAB34, RAB3IL1, RAD21, RAE1, RAI1, RAP1GAP2, RAP1GDS1, RAPGEF6, RARS1, RASA2, RASAL2, RBFA, RBFOX2, RBM12, RBM20, RBM27, RBM38, RBM39, RBM5, RBMX, RBMXL3, RBP5, RCHY1, RELCH, RELN, REPIN1, REST, RGP1, RGS14, RGS22, RGS7BP, RGS9, RHBDD2, RHOBTB3, RIBC1, RIF1, RIMBP3, RIPOR3, RIT1, RNASET2, RNF125, RNF144A, RNF144B, RNF17, RNF170, RNF212, RNF213, RNF38, RNH1, ROR1, RORC, RPA1, RPH3AL, RPL22, RPL8, RPS18, RPS6KA5, RRBP1, RREB1, RRP1B, RSBN1L, RTCA, RTN2, RTN4, RUFY1, RUNX1, RUNX3, RUSC2, RWDD4, RYBP, RYK, RYR1, RYR3, SALL1, SALL4, SAMD1, SAMD9, SAP30L, SARDH, SASH1, SATB2, SCARB1, SCHIP1, SCN11A, SCN3A, SCN5A, SCN9A, SCNN1D, SCUBE1, SDC1, SDF4, SDK1, SEC14L1, SEL1L3, SELP, SEMA3E, SEMA6B, SERPINA10, SETBP1, SETD2, SEZ6L2, SF3B2, SFXN2, SGCD, SGMS2, SGSM1, SH2D4A, SH3KBP1, SH3PXD2A, SH3TC2, SHANK2, SHC1, SHISA7, SHLD2, SHROOM3, SIDT2, SIGLEC15, SIK2, SIK3, SKI, SLC12A2, SLC12A3, SLC17A8, SLC17A9, SLC1A2, SLC22A1, SLC26A11, SLC26A2, SLC2A2, SLC30A3, SLC35G5, SLC37A1, SLC38A2, SLC38A9, SLC39A3, SLC39A7, SLC43A1, SLC44A2, SLC47A2, SLC4A1, SLC4A10, SLC5A12, SLC68A1, SLC6A1, SLC6A15, SLC6A3, SLC6A4, SLC6A9, SLC71A2, SLC7A14, SLC7A4, SLC9B1, SLC9D1, SLCO1A2, SLCO3A1, SLCO4C1, SLF2, SLIT2, SMARCA4, SMC1A, SMCHD1, SMO, SMOX, SMS, SMYD4, SNAPC4, SNRPB2, SNTB1, SNX29, SNX6, SNX7, SOBP, SOHLH1, SORCS1, SORCS2, SOS1, SOWAHA, SOWAHC, SOX2, SP1, SP110, SP140L, SP7, SPACA1, SPAG17, SPAG8, SPATA31C2, SPATA31D1, SPATA31H1, SPATA6L, SPDYE5, SPECC1L, SPEF2, SPEG, SPI1, SPICE1, SPIN4, SPOP, SPRY3, SPSB1, SPTBN2, SRA1, SREBF2, SRGAP1, SRL, SRRM2, SRSF7, ST18, STAB2, STAG2, STAT5B, STC2, STIL, STIMATE, STOML1, STRIP2, STRN, STX10, STX11, STX18, STX1A, STXBP1, STXBP2, STXBP3, STXBP5, SULT1C4, SUMO2, SUN2, SUPT20H, SUZ12, SV2A, SVEP1, SVIL, SYN3, SYNCRIP, SYNE1, SYNGAP1, SYNPO2, SYS1, SYT11, SYT12, SYT16, SYT3, SYT5, SYT6, SYT7, TAC1, TACC3, TAF1, TAF11, TAF6, TAF8, TAFA1, TANC2, TANGO2, TAPT1, TARBP1, TAS2R13, TBC1D14, TBC1D2B, TBX15, TBX18, TBX22, TCEAL8, TCF3, TCHH, TCHP, TCP10L, TDRKH, TECRL, TEKT5, TENM2, TENT2, TET2, TEX11, TEX2, TEX29, TF, TFCP2, TFG, TFIP11, TGFBR3, TGIF2, TGIF2LX, THAP1, THEM4, THNSL1, THOC1, THRB, THSD7A, THSD7B, THUMPD1, TIFA, TIMM21, TIMP2, TJP1, TKTL1, TLE6, TLL2, TLN2, TLR10, TLR7, TLR8, TM9SF4, TMC7, TMC8, TMED9, TMEM106A, TMEM109, TMEM119, TMEM120B, TMEM132C, TMEM132D, TMEM151B, TMEM177, TMEM184A, TMEM187, TMEM200A, TMEM207, TMEM214, TMEM220, TMEM260, TMEM39B, TMEM74, TMEM86A, TMOD2, TMPO, TMPRSS13, TMPRSS4, TMPRSS5, TMTC1, TMUB2, TMX1, TNC, TNFRSF19, TNRC6B, TNS1, TOPAZ1, TOX, TP53, TP63, TP73, TPR, TRAM2, TRAPPC13, TRDMT1, TRERF1, TRHDE, TRIM14, TRIM24, TRIM26, TRIM33, TRIM4, TRIM41, TRIM47, TRIM66, TRIM69, TRIML1, TRMT2A, TRO, TRPC4, TRPM3, TRPV2, TSHZ2, TSPAN3, TSPAN33, TSPY1, TTBK1, TTC19, TTC29, TTC3, TTLL5, TTN, TUBA3E, TUBGCP4, TXLNA, TXNDC5, TYK2, U2AF1, UBB, UBE3A, UBE3B, UBE4A, UBP1, UBR2, UBR4, UBTF, UNC13A, UNC13D, UNC79, UPK3B, UROC1, USH1C, USH2A, USP21, USP34, USP48, USP7, UTP3, UVSSA, VASH2, VAV1, VIPAS39, VIRMA, VLDLR, VPS36, VPS45, VPS4A, VTCN1, VWA5B1, VWDE, WDR38, WDR48, WDR64, WDR72, WFIKKN2, WIF1, WIZ, WLS, WNK1, WNK2, WNK3, WNK4, WNT7A, WNT8A, WSCD1, WT1, XAF1, XPNPEP2, XPO1, XPO6, XYLT2, YAF2, YAP1, YARS2, YIF1B, YJEFN3, YLPM1, YTHDC2, YWHAG, YWHAZ, ZBTB1, ZBTB14, ZBTB18, ZBTB38, ZBTB7A, ZBTB8B, ZBTB9, ZC3H11A, ZC3H12D, ZCCHC17, ZCWPW1, ZDHHC15, ZDHHC5, ZFHX4, ZFP36L2, ZFP62, ZFPM1, ZFYVE26, ZMIZ1, ZMYM2, ZMYM3, ZNF135, ZNF213, ZNF215, ZNF219, ZNF226, ZNF239, ZNF282, ZNF304, ZNF341, ZNF365, ZNF366, ZNF37A, ZNF385A, ZNF385B, ZNF385D, ZNF423, ZNF442, ZNF469, ZNF480, ZNF492, ZNF493, ZNF497, ZNF500, ZNF516, ZNF536, ZNF567, ZNF583, ZNF585B, ZNF605, ZNF609, ZNF638, ZNF641, ZNF649, ZNF652, ZNF664, ZNF692, ZNF714, ZNF738, ZNF805, ZNF831, ZNF843, ZNF92, ZNRF1, ZPBP2, ZSWIM4, ZZEF1

Column: bloodcandisc-2-586-s001.xlsx-Supplementary_Table_11-Supplementary_Table_11_381_Gene_Molecular_Classifier
Caption: Supplementary Data
Genes (376): AADAT, ADAMTS1, ADAMTS3, ADRB1, AGR2, AIF1L, ALDH1A1, ANGPT2, ANKRD18B, APOC2, APP, AREG, ARHGEF10L, ARPP21, ATP9A, BAALC, BEND4, BEND6, BEX3, BMP2, BMPR1A, BPI, C19orf81, C1QA, C1QB, C1QC, C1QTNF4, C1orf226, CALN1, CAMP, CAV1, CAVIN1, CCL1, CCN2, CCNA1, CCR2, CD14, CD19, CD1C, CD300E, CD34, CD3D, CD96, CDA, CDH2, CDH4, CES1, CFH, CHI3L1, CIBAR1, CLDN5, CLEC10A, CLEC14A, CLEC4D, CLEC4E, CLSTN2, COL23A1, COL4A5, CPA3, CPNE8, CR1L, CRIM1, CRISP3, CRISPLD1, CRYGD, CSN1S1, CSTA, CTHRC1, CTSG, CXCL12, CXCL8, CYP1B1, CYP2S1, CYP4F2, CYP7B1, CYTL1, DDIT4L, DDO, DEFB1, DIPK1C, DLK1, DNAAF3, DNAH14, DNAJC12, DNTT, DOCK1, DPP10, DSC2, DTX1, DUSP8, DYNLT5, DZIP1, EBF1, EEF1A2, EHD2, ELANE, ELAPOR2, ELOVL4, EMILIN1, EREG, ERMN, EVPL, EXOC3L2, F2RL3, FAM169A, FAM171A1, FBLN2, FCER1A, FCGR3A, FCN1, FGF2, FGF9, FLT4, FOLR3, FOXC1, G0S2, GATM, GCSAML, GDF10, GGT5, GJA1, GLP1R, GNG4, GP5, GPM6B, GRIK5, GTSF1, HBE1, HBZ, HEPACAM2, HGF, HK3, HLA-DQA2, HLF, HMHB1, HNMT, HOXA1, HOXA10, HOXA11, HOXA2, HOXA3, HOXA5, HOXA6, HOXA7, HOXA9, HOXB2, HOXB3, HOXB4, HOXC4, HPGD, HPGDS, HRC, HTR1F, HTRA3, ICOSLG, IGFBP2, IGLL1, IGSF10, IL18, IL33R, ILDR2, INHBA, IRX1, IRX3, IRX5, ITGB3, ITPRIPL2, KCNE5, KCNK17, KCNK5, KIT, KLHL13, KRT17, KRT18, KRT72, KRT73, KYNU, LAMB2, LAMP5, LCN10, LCN6, LDLRAD3, LGALS2, LILRA1, LILRA3, LIPH, LPCAT2, LPIN3, LRP6, MACROH2A2, MAGED4, MAGI1, MALRD1, MAMDC2, MARCHF2, MDFI, MED12L, MEIS2, MKRN3, MME, MMP2, MMP28, MMP7, MPEG1, MRC1, MSLN, MSR1, MSX1, MT1F, MT1G, MYCN, MYEF2, MYO16, MYO18B, MYO6, NCAM1, NDN, NEGR1, NETO1, NID1, NKAIN2, NKD2, NLRP2, NMU, NOS1AP, NPR3, NPTX2, NR4A3, NT5E, NXF3, OLFM3, OLFML2A, OLIG1, OPALIN, ORM2, OSBPL1A, PARD3, PAX8, PCDH10, PCDHGA5, PCDHGA8, PCDHGB2, PCDHGB6, PDGFC, PID1, PIEZO2, PLA2G4A, PLAAT1, PLBD1, PLPP7, PLS3, PNMT, POF1B, POMC, PON2, PPP1R1C, PRAME, PRKG2, PRLR, PRODH, PROK2, PRR15, PRSS21, PRTFDC1, PRTN3, PTH1R, PTK2, PTPN14, PTPRD, PTX4, PXDN, RAB32, RAG1, RAG2, RAMP1, RASD1, RBPMS, RBPMS2, REN, RNF182, ROBO1, ROBO2, RORB, RRAD, RXFP1, S100A12, S100A16, S100A8, S100A9, SAMD11, SCGB3A1, SCHIP1, SCML2, SCN2A, SCN3A, SELENOP, SELP, SEMA3C, SERPINB10, SERPINB2, SH3BP4, SHD, SHISAL1, SHTN1, SIGLEC1, SLC10A4, SLC18A2, SLC24A3, SLC27A6, SLC44A5, SLC4A4, SLC52A3, SLC5A10, SLCO5A1, SLITRK4, SMAD7, SMARCA1, SMPDL3A, SOCS2, SOSTDC1, SP7, SPATA6, SPATC1, SPDYC, SPINK2, SPINK8, SPRY2, ST18, ST6GALNAC5, STARD8, STXBP6, SUCNR1, SULT1C4, SYCP2, TANC1, TCEAL9, TCL1A, TCN1, TDRD9, TEAD2, TES, THBS1, THRB, TIE1, TM4SF1, TMEM176B, TMEM51, TMIGD2, TMSB15A, TNFAIP6, TP73, TPSD1, TRH, TRIM71, TRO, TSPAN7, TTC28, UGGT2, UMODL1, UPK3A, VCAN, VENTX, VLDLR, VNN1, VPREB1, VSIG4, VSTM1, VSTM4, WDFY3, WFS1, ZNF334, ZNF385D, ZNF521, ZNF595, ZNF704, ZNF711

Column: bloodcandisc-2-586-s001.xlsx-Supplementary_Table_12-Unnamed_2
Caption: Supplementary Data
Genes (13): CBFB, ETV6, GATA1, GLIS2, KAT6A, KMT2A, MECOM, MLLT10, MNX1, NPM1, RUNX1, TLX3, ZNF384

Column: bloodcandisc-2-586-s001.xlsx-Supplementary_Table_12-Unnamed_3
Caption: Supplementary Data
Genes (94): ARID1A, ARID2, ASXL1, ASXL2, ATRX, BCL11B, BCL9, BCOR, BRAF, BRCA1, BRCA2, CBL, CCND2, CCND3, CDKN1B, CDKN2A, CDKN2B, CEBPA, CREBBP, CSF3R, CTCF, CUX1, DDX3X, DHX15, DNMT3A, EBF1, EED, EP300, ERG, ETV6, EZH2, FLT3, GATA1, GATA2, IDH1, IDH2, IKZF1, IKZF2, IL7R, JAK1, JAK2, JAK3, KAT6B, KDM6A, KIT, KMT2A, KMT2C, KRAS, MECOM, MGA, MNX1, MPL, MYB, MYC, MYCN, NCOR1, NF1, NOTCH1, NPM1, NRAS, PAX5, PDGFRB, PHF6, PIK3C2A, PIK3CA, PIK3R1, PTCH2, PTEN, PTPN11, RAD21, RB1, RPL22, RUNX1, SETBP1, SETD2, SF3B1, SH2B3, SMARCA4, SMC1A, SMC3, SOS1, SRSF2, SRSF3, STAG1, STAG2, STAG3, SUZ12, TAL1, TET2, TP53, U2AF1, WT1, ZBTB7A, ZFP36L2

Column: bloodcandisc-2-586-s001.xlsx-Supplementary_Table_13-Supplementary_Table_13_Classification_of_Mutated_Genes_and_Fusion_Events
Caption: Supplementary Data
Genes (81): ARID1A, ARID2, ASXL1, ASXL2, BCL11B, BCOR, BRAF, CBL, CCND2, CCND3, CDKN1B, CDKN2A, CDKN2B, CEBPA, CREBBP, CSF3R, CTCF, CUX1, DHX15, DNMT3A, EBF1, EED, EP300, ERG, ETV6, EZH2, FLT3, GATA1, GATA2, IDH1, IDH2, IKZF1, IKZF2, IL7R, JAK1, JAK2, JAK3, KAT6B, KDM6A, KIT, KMT2C, KRAS, MECOM, MNX1, MPL, MYC, MYCN, NF1, NOTCH1, NPM1, NRAS, PAX5, PDGFRA, PHF6, PIK3C2A, PIK3R1, PTEN, PTPN11, RAD21, RB1, RPL22, RUNX1, SETD2, SF3B1, SH2B3, SMARCA4, SMC1A, SMC3, SOS1, SRSF2, SRSF3, STAG1, STAG2, STAG3, SUZ12, TAL1, TET2, TLX3, TP53, U2AF1, WT1
